Paper: PMC9510984 (part 2 of 2)
Source: Rummagene, which extracts columns of genes from supplementary tables. Genes are given as human symbols even where the study used another organism, and not in the table's order.

Column: Table_3.xlsx-COVID_stim_plasmablast_-_CRC-Unnamed_0
Caption: Click here for additional data file
Genes (334): DAP, PNO1, UBC, RPL5, RPS10, PDE3B, MEF2C, COBLL1, RPS23, SERP1, ITM2B, HSPA5, ARFGAP3, SEPTIN9, CANX, ETS1, ARHGDIB, PRNP, HNRNPC, GNL2, ARL4C, RPS15A, HLA-DRB1, CRIP1, GNL3, METRNL, GOLGA4, GOLT1B, SYNGR2, MEPCE, UBE2Z, BZW1, SEC24D, NFKBID, PEA15, P4HB, PSME2, OCIAD2, G3BP2, JUN, CD7, PASK, EBF1, DPH3, TSHZ2, RPL32, RGCC, SEPTIN6, RPS6, IRF4, BCL2A1, RPS4Y1, TCF4, RAC2, SLC9D1, MAST4, TRMT112, RELB, CDV3, YWHAG, TLE5, RASGRP1, SAT1, HSPA4, EIF1, HLA-DQA2, DDIT4, NANS, CALR, ZNF165, DNAJA1, NFKBIB, WARS1, NR4A2, ARHGAP15, SEC61B, MT2A, ARL1, RPS29, RPL31, H2AX, PSMA7, HSPA9, HYOU1, LEF1, IL32, MYDGF, SUPT5H, FYB1, MT-CYB, GIMAP4, GOLGB1, EIF6, TMED2, SRPRB, CD63, CHCHD2, SRGN, MAP3K8, TARS1, TRIB3, TANK, ANXA5, SFXN1, LARP1B, PIK3IP1, GYPC, BUD31, XBP1, WDR43, HSP90AB1, TXN, TRAF4, SELL, PTPRC, TOMM5, CIAO2B, ST8SIA4, LMNA, BRD2, RIPOR2, NCOR2, RPL35A, TOMM7, RPS27A, YBX1, MORF4L2, CD48, MT-ND4, SHMT2, RPL23, PHACTR1, RPL3, UFM1, PLEK, RPL38, SELENOK, RGS10, NOP16, ZEB2, LCK, CD6, TXLNG, EIF3J, RPS27, HERPUD1, SWAP70, ATM, RAN, BASP1, RPL34, NUCLEOLIN, RPL36, CDK2AP2, MOB1A, KRT10, SEC61G, CD27, HSP90AA1, MT-CO2, SELENOS, NFKB1, CLIC1, CD3D, GPR155, TPT1, TMED9, VPS37B, BAZ1B, TMEM208, RCAN3, SF3B5, FKBP2, GBP2, MANF, CREM, S1PR4, CD3E, PSMC4, GMFG, RPS21, LAT, PPIB, SRP14, DNAJB9, IFRD1, RPL6, ARHGEF1, NXT1, SARAF, SLC3A2, FTH1, EIF5A, ACTB, RPL19, PXK, RPS18, ATP2B1, CKS2, LDHB, H3-3B, TFEC, SPCS2, ARF4, KLF2, NEU1, HNRNPAB, GLRX3, SPCS3, RPL37, SLC39A7, CYRIA, JUND, HLA-DQA1, IDI1, EVL, SATB1, TIMM17A, CEBPG, RPL29, GIMAP1, SQSTM1, SEC11C, SIPA1L1, RPL39, MCUR1, CD52, DDX21, CD28, RPL11, GIMAP7, UBB, TMBIM6, RPL7, HLA-DRA, SURF4, REL, SLC1A5, SERINC5, GPATCH4, PIKFYVE, SORL1, EIF4G2, LAMTOR5, RPL12, CD247, SDF2L1, CD58, GMPPB, RPS8, SPTY2D1, PMAIP1, PDCD4, PFDN2, GADD45A, ATP6V0C, DNTTIP2, RPL13, TCF7, EIF5, DAPP1, SH3GLB1, RPL22, ATP6V0B, GIMAP5, MAL, S100A6, CD40, RPS14, UBE2J1, MAFG, CCDC50, SELENOT, GHITM, LTB, PDIA3, FCMR, LEPROTL1, RPS3, SLC7A5, ATF3, CYCS, MT-ATP6, ATF5, TNFRSF18, RRAS2, RBM8A, MCUB, EBNA1BP2, ZFP36L2, PDIA6, RASSF1, S100A10, NOP58, KDELR2, TMSB4X, RPL21, ADIPOR1, PPP2R5C, LRRFIP2, MARCKS, RPS28, TUBB4B, RNF181, RPS4X, TMSB10, COMMD6, SSR3, TLN1, CD2, FTL, YPEL5, IL1R1, POMP, FLNA, MTHFD2, SEL1L, MT-CO1, SYNE2, TRAF3IP3, CAMK4, HSP90B1, BCL11B, PPP4R3A, UBA52, MRTO4, RRBP1, HLA-DQB1, RPL30, RPS3A, VIM, CD83, MAP1LC3B, CD3G

Column: Table_3.xlsx-COVID_stim_B_Naive_-_CRC-Unnamed_0
Caption: Click here for additional data file
Genes (234): MAL, SAMD9L, SSR3, STRBP, FCER2, IRF8, ANXA1, HVCN1, S100A6, STX7, TNFRSF13C, LRRN3, GRK3, PALM2AKAP2, BICDL1, MYL12B, CD3D, TMED2, BTK, LEF1, PRKCH, TENT5C, SELENOW, MT-ND5, SVIP, BCL11B, RGCC, CD3E, JAML, MT-ND4L, NUCB2, CD22, SATB1, ALKBH7, EEF1A1, LDHB, FYB1, TCF7, KLHL5, HLA-DQA2, CD96, TRAT1, RPS27A, HLA-DQA1, NEDD8, PARP15, SNX29, RPLP1, HLA-DPB1, CYRIA, TPT1, CTSZ, SSR1, PLEKHA2, PRMT2, ATXN1, COL19A1, RPS3, MTRFR, CD79A, PTPRC, HSH2D, P2RX5, ATP5PF, RCSD1, RHBDF2, CD2, AUTS2, GYPC, S100A11, S100A10, HLA-DRA, LAPTM5, CD3G, TTC39C, RASGRP1, BLK, HLA-DMA, PAWR, RCAN3, ARL4C, C19orf53, CHPT1, ADAM19, SP100, FCRL2, MARCKS, RPS14, RPS3A, NPM1, TMSB4X, MEF2A, C12orf57, TMEM156, B2M, SKP1, CALM1, FCHSD2, ITPR1, CANX, PLCG2, RPS15A, SLC9A7, FGD2, MICAL3, IL32, HHEX, BLNK, ZEB2, CD40, CD83, CD79B, RORA, PCDH9, CD28, C9orf78, RPL4, SERINC5, RGS10, NIBAN3, ITM2B, MDM4, INPP5D, CD247, VIM, LAT, TSHZ2, IL4R, VEGFB, CIITA, TCL1A, NEIL1, COBLL1, SLC5A3, CD27, SH3BP5, GIMAP7, GIMAP2, OGFRL1, PITPNC1, BCL7A, GIMAP5, MGAT4A, RUBCNL, RPS12, SMIM14, EIF3E, DNAJB9, SARAF, EEIG1, GEN1, ADAM28, AAK1, NCOR2, LEPROTL1, AFF3, ARL6IP5, TPD52, PDLIM1, LCK, GIMAP1, ZNF318, REL, GALNT2, BASP1, ITM2A, PRDX2, CD74, SESTD1, MCUB, ATP5MC3, SIPA1L1, SLFN5, IL6ST, MTSS1, RPL36AL, TLE5, CD6, HLA-DPA1, PXK, SFXN1, CD200, BCL11A, BTLA, DMXL1, PDE3B, C12orf42, TCF4, CD7, ZFP36L1, PARP14, DGKD, ARHGAP24, TSPAN33, IPCEF1, YBX3, LYN, PHACTR1, ATP5MG, BANK1, SYNGR2, HLA-DQB1, FCRL1, HLA-DMB, HLA-DRB1, SNX2, P4HB, GIMAP4, PBXIP1, RPL32, ITK, CD19, THEM4, SWAP70, ABRACL, EIF3F, CAMK4, GSAP, NAP1L4, RALGPS2, NDFIP1, DAPP1, PAX5, TOMM7, RPL13, PLEKHG1, EBF1, MS4A1, CXCR4, EAF2, IL7R, RAB30, CD37, MEF2C

Column: Table_3.xlsx-COVID_stim_B_intermediate_-_CRC-Unnamed_0
Caption: Click here for additional data file
Genes (878): COXFA4, TLR6, ACLY, JAML, CNOT6, KYNU, SSR3, RPS13, ITK, LCP1, SPATA13, ATXN7, GPR174, SSR2, RCOR3, UFM1, SNRPB2, NPM1, RPS4Y1, CTSZ, SAMHD1, MECP2, SDF2L1, DAZAP2, DHRS3, DERL2, PKIG, NR4A2, REL, DDX21, USP12, ORAI2, UGP2, GPR155, PPP3CA, TAPBP, SH2D1A, MTERF4, CR2, RSF1, ZBTB38, LYSMD2, VDAC3, SP3, OXNAD1, SPEN, MS4A1, SESTD1, GRAP2, CCNG1, SH3BGRL, SHMT2, KPNA5, CALR, VEZF1, ACTR3, IPCEF1, NUCKS1, MEF2C, CDYL, DBNL, SEC61G, MDFIC, UBE2D2, POU2F2, TMED8, OGA, WDFY1, SP140, SDCBP, SLAMF7, LMBRD1, MTSS1, PEBP1, ZNF264, ADAM19, SLC38A2, ZDHHC21, FRG1, SMARCC2, KDM5D, RPL36AL, MZB1, ZNF585A, PIK3AP1, GTF2B, NUCB2, ATP5MJ, UBA7, IER5, RAB13, FYB1, ZFP36L1, AKAP9, MEF2A, BBLN, VPS37B, TPT1, PABPN1, WDR11, USP32, KGD4, MPHOSPH8, SQSTM1, ITGAE, SPPL2B, SHISAL2A, NCF1, LDHB, CBLB, P2RX5, PBX3, PIK3IP1, HCST, HSPA1B, EID1, ETV6, TMEM258, CD40, DUSP2, CD74, RFX3, H1-10, HPS3, PRDM2, EEIG1, LAPTM5, SNX6, ZNF227, EVL, S100A6, NOC3L, SPN, HINT1, GYPC, GPCPD1, NDFIP1, TSPAN33, SIVA1, FGD3, MT-ATP8, C12orf57, SLC35E1, RALGPS2, IL7R, TOMM20, LEPROTL1, ESD, UBAC2, SPIB, NMT2, SKP1, GGA2, ACOT9, PRKACB, EBF1, TLE4, TPD52, FAM43A, VOPP1, RORA, SMC6, RPS4X, DNAJC10, TFEC, ADNP, BOD1L1, TCF4, BEX4, ST6GAL1, MSL1, LRRK2, PEG10, SNX3, DUSP22, TSPO, RPL4, CAPZA1, RPL5, CRBN, UTP20, EPM2AIP1, RPL7, SMCHD1, COBLL1, WNK1, BTN2A1, UQCR10, UQCRB, PIKFYVE, ANKRD33B, BRK1, UQCRC2, SNRPB, AHI1, ETS1, PRKCA, ZC2HC1A, TCF7, CD70, CD83, TUBGCP6, CREBRF, HSPA1A, EP300, TIAL1, CD63, AKIRIN2, NOSIP, HSPE1, ANAPC16, SUB1, CALM1, RUBCNL, ZFAND5, SAMD9L, BTLA, LRRN3, CACYBP, GATAD1, CD24, PRKCH, CYB5R4, MRPS6, HSP90AB1, SP110, PAWR, AUP1, MTRFR, RPL3, H2AZ2, LGALS1, CAPG, PSMD11, JUND, KRT10, KLRB1, SYNGR2, SGPP1, HLA-DQA1, MAP3K8, OSTC, HLA-DMA, CMPK1, RSL1D1, SOS1, TBC1D5, ST13, STXBP3, PPHLN1, RALGAPA2, ZNF37A, GMFG, GATA3, HUWE1, CYLD, ZNF33A, TRMT112, CCDC50, PIM1, MED10, ST8SIA4, CTDSP2, ZFP36L2, LCOR, STAT6, STK17A, CLEC2D, PSMA6, IFNAR2, CD19, LBH, YBX1, ILF3, HDAC9, USP34, CD37, DUT, ID3, CYSTM1, GON4L, HLA-DQB1, CREBZF, APOBEC3G, TAF1D, SELL, CDC42SE1, CDC37, LEF1, ANXA1, MOB1A, RPN2, SSR4, ITM2B, PPP4R3B, HSD17B12, JDP2, TTC14, SYNE1, AP2M1, SKAP2, CLIC4, ELOB, BRAF, NFKB2, MYEF2, TTC39C, BMPR2, CD53, TNRC6C, ZMIZ2, ATP5F1E, WASHC4, EEF1A1, AIM2, PPP2R5C, LUC7L, GABARAPL1, SRSF3, RGCC, BCL2A1, RPS3A, HMGB2, SEC62, ZNF677, EIF2S3, BIRC6, ALOX5AP, PLEKHF2, CNOT6L, MRPL34, TYMP, ID2, CIAO2A, SF3B6, FAM3C, OGFRL1, NACA, CHURC1, CKLF, GRB2, SLC3A2, BACH1, EIF3E, ANTXR2, PSMA1, SERPINB9, KLF2, PPM1K, MAL, ABRACL, ZBTB44, PRDX2, PDCD10, LMO4, PTP4A2, CNPY2, VAMP8, LMAN1, PCNX4, FYN, CD7, SEMA4D, ATP5F1D, DFFA, PSMB6, RPL7L1, NCOR2, SYNE2, TMC6, NDUFS5, NDUFB6, CCNI, KLF13, UTRN, SYK, NDUFA1, MICAL3, TSPYL2, CLK4, IRF8, POU2AF1, DCAF10, UHRF2, RUFY3, BTK, GIMAP7, CAPN2, CD247, GBP2, IL32, FXYD5, IFNGR2, RPL17, EVI2A, ARMC8, NPAT, BCL11B, HERC4, STK38, EHMT1, UBB, SYNRG, SARAF, TESPA1, AGO3, ACTR2, APOBEC3C, GPR183, NDUFC2, STXBP2, SELPLG, SURF4, EYA3, ARPC5, B4GALT1, RASA2, ARHGDIB, PLCG2, RPL30, HLA-DMB, HLA-DPB1, RGS2, ATP1B3, CTSH, OCIAD2, SMARCE1, EZR, SEC11C, SNX22, CALM3, DAD1, APBB1IP, MKNK1, CRTC2, CHD6, TUBB6, PKIA, LTB, NONO, FOXP1, FOS, TNFRSF25, ATP5F1A, CEP170, IL6ST, TNIK, CYRIA, PHACTR1, PHACTR2, MSL3, CITED2, TNFRSF13C, HBS1L, USP16, SLC5A3, NISCH, ME2, RNASET2, RYBP, MARCKS, AKAP11, CREM, CD47, DNAJC21, NCOA3, LCK, RAC2, NFE2L2, HSP90AA1, RERE, JUNB, EVI2B, MAF, BLK, ATP6V1G1, ADAM17, HVCN1, LYN, ZBTB20, BASP1, ATP2B1, PPP1R16A, RASSF6, EIF3H, ARHGAP4, TMSB4X, MDM4, CLIP1, PDLIM1, ANKRD13A, CCDC66, SOCS3, P4HB, SYPL1, PHF14, NUBP1, KRTCAP2, CD22, DUSP10, HLA-DRB1, AAK1, SWAP70, PRIM2, MAP4K4, SELENOK, TBC1D4, MIS18BP1, UBE2E1, PHTF2, AP5M1, PASK, FCRL5, ITPR2, MALT1, CMTM6, GLA, DAPP1, GEN1, SLC16A7, RPS27A, MT-CYB, S100A4, ATP6V0A1, FCRL2, CXCR4, HIPK2, ARIH2, HLA-DRA, NDUFB4, DDIT3, CDKN1B, S100A10, IFI27L2, ITSN2, THEM4, PLEKHA2, UXS1, ARL4C, COX6C, RPL23, WIPF1, CD96, SON, CCT4, TRAT1, IDI1, SSBP1, TSPAN13, SNX2, CSTB, RPP21, RCSD1, CD6, PARP15, VIM, TLR10, CKS2, RPLP1, STX7, S1PR4, GSTO1, PPP1R15A, ZNF43, HNRNPH1, RPL22, TAX1BP1, RHBDD2, PTPN22, MRPL11, GPR171, GNPTAB, ERP29, IL16, ETF1, PDE4B, SRGN, HSH2D, TNFRSF13B, BICDL1, SAV1, GIMAP1, CLDND1, PDCD6IP, DYNLT2, JMJD1C, PIK3R1, TECR, RGS10, RHOQ, SLFN5, ACAP2, KMT2E, HLA-DRB5, NDUFB2, MPV17L2, NFKBID, TRAF5, ENY2, DDX46, EPB41, ANXA5, CNDP2, FKBP8, SATB1, EIF3M, DNAJB1, OXSR1, CAMK4, CEPT1, RHBDF2, MLLT3, ACBD6, NIBAN3, DNAJB11, HDAC7, MEMO1, KDM4B, HMGB1, SFXN1, CHPT1, CSAD, SKAP1, CD55, CTSS, ARHGEF3, SELENOS, RPS12, ZEB2, RHOF, AFF3, PITPNA, RBM6, RPS6, RBM38, PGM2L1, TOMM7, IFI16, NVL, TMEM123, RNF34, STAP1, SEPTIN6, S100A11, UBE2M, CYBB, SUPV3L1, TCF25, STAT2, RB1CC1, TIGIT, KCNAB2, JUN, MZT2B, PDE3B, FAM133B, YTHDC1, TUBA4A, CD52, CIRBP, COX5B, SPG11, NDUFV2, HSPA8, IK, TSHZ2, FGD2, BCL9L, SEPTIN7, ATP5MC3, TMEM14B, VAMP2, GNG7, ARPC5L, MGAT5, MRPL41, TOPORS, HNRNPU, ITM2A, TUT4, RBMX, RABEP2, MAP9, COX7C, LMNA, HNRNPDL, GADD45B, TXN, CDK2AP2, BIRC3, DNAJB2, ATG3, PGK1, METTL9, MAT2A, CLIC1, AP1S3, SAT1, ISG20, RCAN3, PRKCB, ACTN1, MACF1, PRRC2B, GDI2, CAST, NABP1, AKAP13, SOD1, ICA1L, NUDT5, MRFAP1, IFI30, PET100, RPS3, C11orf58, BCL11A, ARHGAP24, KDELR1, ARID5B, RASGRP1, TRIM22, U2SURP, CUTA, ZC3HAV1, GIMAP5, UBE2W, MANF, SLC39A3, MAP3K1, EDEM1, DCLRE1C, CD3D, CD2, TMED2, PRRC2C, RPS26, HLA-DPA1, PARP14, IRAG2, EIF3L, RWDD1, MT2A, STAG2, SH3BGRL3, CIITA, HNRNPD, SKIL, CD3E, TANK, TGFB1, TXK, IER2, IRF4, CMSS1, LYPLA1, OST4, CWF19L2, ATP5MF, PPM1B, CD28, EPRS1, SIPA1L1, GADD45A, MGAT4A, ZFP36, ARID1A, SRSF10, LRBA, NOP56, RO60, NFKB1, KLK1, TBC1D9, MED13, PPTC7, MGST3, HNRNPH3, GSAP, SCAF11, HLA-E, SP100, PRMT2, MXI1, ANXA2R, EIF3G, PAX5, FMNL1, PMAIP1, HERPUD1, SRSF2, SVIP, CD3G, SERINC3, VPS13C, TPM4, NAP1L4, OXA1L, TLE5, NDUFB11, NUDC, ARID1B, BLNK, ATXN1, PTPN1, ZC3H8, SMG1, ICOSLG, BIRC2, TAGLN2, GBP4, ARF4, MCUB, XIAP, ARIH1, UBC, PCMTD1, KLRK1, SMDT1, STRBP, BANK1, UBE3A, NME2, GIMAP2, FCRL1, SLC44A2, CLEC2B, ACAP1, EPS15, CD40LG, PABPC1, ADAM28, CHD3, PPIB, DENND3, AGO2, EIF2A, LPXN, TXNIP, RARA, PIM3, AIP, CD79A, PTPRC, RPS14, LAT, LY9, ZRANB2, DDX3X, FNBP1, ZNF26, DOCK11, RPS16, COPB1, SH3BP5, ASH1L, CD8B, IFT57, PITPNC1, RCHY1, USP3, GALNT2, ZBTB7A, GIMAP4, CD81, LARP7, SMIM14, REV3L, PLEK, HLA-DQA2, ANKRD37, DDIT4, PHKB, RPL13, CD79B, MT-ND4L, STT3B, CCR7

Column: Table_3.xlsx-COVID_stim_MBC_-_HCC-Unnamed_0
Caption: Click here for additional data file
Genes (295): RPL35, GPT2, RPL35A, PARVB, RPL19, GALNT2, CCL5, IRF8, SGPP2, RPL37A, TCF4, TRIB3, ARID5B, CAMK4, PIM3, MEF2C, RPS15A, TCF7, RPLP2, HLA-DRB1, RPL22L1, LYN, CD79B, RPL18, HLA-DPB1, RPS29, RPL5, ALOX5, NR4A1, PFAS, TNFRSF18, DCTPP1, EBF1, PTPRJ, CD28, RASSF6, KCNQ5, RPL28, RPL31, GEMIN7, HLA-DPA1, DDIT4, SERINC5, LY9, RPS16, AIM2, MS4A1, TELO2, HSP90AB1, COX4I1, BASP1, TEX9, CD247, SPOCK2, SYNE2, MGAT4A, PDE3B, JUND, RACK1, CLEC2B, NR4A3, CD7, LYL1, RPL18A, TXN, RPS13, NFKBID, GABARAP, TUBA1B, PALM2AKAP2, OAZ1, DUSP4, RPS14, RPL11, WARS1, TNFRSF25, JDP2, ARL8B, CD74, ATF5, RPL36A, MAP3K8, H3-3A, AHNAK, CD37, EEF1A1, EEF1B2, RPS11, ANKRD37, NFKB1, BANK1, RPL22, RESF1, NIBAN3, ORAI2, RIPOR2, SLC5A3, CCR7, RNF213, RPL7, RPL23A, ERN1, POU2AF1, IFI30, NIN, TCEA1, RPS8, EZR, HAGHL, RPS27A, CD3E, CIITA, HHEX, RPL27A, FYN, TGFBR3, KDM4B, RPS12, CORO6, MACF1, RPS23, ADAM28, SEMA4B, PLCG2, HECTD2, ZFP36L1, SLC9A7, PPFIBP2, IL32, RPS15, TAGLN2, FCRL1, GRAP2, GIMAP7, CXXC5, GNG7, CD3D, KYNU, RPLP0, RPLP1, ATP2B1, SLC1A5, SYNE1, CTSH, CD83, TESPA1, ATM, RPL12, ID3, SERPINB9, RPS18, CYSLTR1, NHP2, RPS3, ODC1, RPL30, TXNIP, SOCS1, RFX5, PITPNC1, RPL10A, MYO1E, SLAMF7, SPI1, NR4A2, FABP5, CNR1, MCOLN2, H1-10, PIK3AP1, PAX5, DENND5B, HLA-DMA, KLRK1, EIF4A1, BCAR3, RPL27, AOAH, RPS28, NAMPT, CLEC17A, BCL2A1, ANXA1, CD24, RPS9, HLA-DQB1, HLA-DRA, RPS7, RASA3, IL7R, GPX4, JAML, SATB1, SELL, PIK3IP1, CD70, ABLIM1, LGALS1, ACP5, RPS19, RORA, RPL10, FYB1, PEAK1, DUSP16, CD79A, RPL14, CEP170, SWAP70, SYNGR2, TPT1, RRP15, SORL1, PSAT1, TSPAN3, PHACTR1, PLEKHA7, RPL9, RPL29, ACTG1, PLEKHG1, TC2N, RAB31, IRF4, RPS27, NKG7, RPL13, RPS5, HSPA8, COBLL1, GIMAP5, SAMHD1, NME2, BCL2, STRBP, EVI5, RPL36, HVCN1, HLA-DRB5, UBA52, BACH1, CLIC1, CTSZ, PRDX1, YBX1, OAS3, RPL37, CLIC4, HIPK2, CST7, RPL41, AAK1, PRKCA, BCAT1, SLCO4A1, TRIO, NACA, AHCY, MET, RPL38, HLA-DQA1, RUBCNL, COCH, LEF1, BCL11B, TNFRSF13C, PDLIM1, UTRN, GSN, RPL26, TAMALIN, CCDC50, RPL8, SNX9, TNFRSF13B, MIF, CHPT1, HSPD1, RPS20, REL, TP53I11, PLAGL1, DGKA, EVL, RPL39, RPL34, DAPP1, NT5E, RPL32, GAPDH, ENTPD1, NELL2, SEMA7A, SLFN5, BCL2L11

Column: Table_3.xlsx-COVID_stim_plasmablast_-_HCC-Unnamed_0
Caption: Click here for additional data file
Genes (381): SAMHD1, SCYL3, RPS15, BIN2, PIM3, SLC7A11, FBXL20, CCR4, CD8B, ATXN7L1, JAKMIP2, CFLAR, RPS13, SGK1, N4BP2, ATF3, LY9, KLRG1, CYP1B1, SLC7A6, ANKRD36B, C12orf57, FOXP1, TALDO1, CHAC1, RPL9, SLC39A10, MT-CO3, TGFBR3, SEC24B, NKG7, TESPA1, RPL10A, RORA, VIM, RPS8, ANXA5, CD226, KLRB1, FYB1, SPON1, MACF1, C1orf21, PDE4D, BCAT1, CD69, HLA-DPA1, MT-CO2, RPL29, PTPRCAP, SLAMF7, SQSTM1, CALR, THBS1, EGR1, PDK1, ZNF107, GPX4, KLF2, ZBTB37, CERS6, CASK, RAP1B, SSBP2, IL17RA, CD74, LMNA, RPLP0, PASK, BAIAP2, APOBEC3G, RPS7, RESF1, ANKRD36, ATM, EMB, TUBA1B, DUSP4, APBA2, BIRC2, GK, HLA-DQB1, DGKA, CYSLTR1, GNLY, NFKBIA, IER3, SLC4A7, CRIP1, ITGB1, RNF213, MPZL3, PHACTR2, SLA2, CLIC4, LHFPL2, RPL37A, RPL39, SPOCK2, RPL12, ZNF101, SLFN5, ARAP2, DUSP16, GAPDH, CSGALNACT1, ANXA1, LDLRAD4, FTL, HLA-DRB5, TRIB3, RGS10, LDHB, GRAP2, RPS23, ZBTB25, PYHIN1, ACTN1, FXYD5, ODF2L, CEMIP2, ZNF75D, RPS19, RUNX1, RPS11, TRIO, KLRK1, GRN, GIMAP7, RPL34, TIAM1, MAFB, TTC39B, SMAD7, HLA-DPB1, CD83, CKS2, CD4, HLA-DRB1, PFN1, KLRD1, SERINC5, SWAP70, ZC3H12D, CBLB, RPS5, CCL4, RGCC, AUTS2, EEF1A1, RPS16, IL6ST, FAAH2, P2RX7, SMAD3, MIGA1, MYL12A, SDCBP, ZNF831, PAG1, IPCEF1, CTSW, TTC21B, BCL11B, PPP1R15A, DPEP2, UBA52, FYN, CD7, UTRN, NINJ1, RPL11, LYST, PCMTD2, SOD2, RPL5, LRIG1, CCDC50, RPL26, HSPA5, PITPNC1, NFE2L1, SELL, CTSZ, ICOS, CD37, FAU, TPT1, ATP2B4, RASGRP2, PTPRJ, RPL36A, HLA-DRA, SPTAN1, RPL35, TSHZ2, CD52, ANK3, RPL23A, UBC, EVL, SYNE1, NAMPT, MGAT4A, CST7, NR3C1, FBLN7, SLC1A5, DDIT4, GZMA, HSPA1B, RPS12, KDM3B, ATP10A, BTG2, PDE3B, SLC5A3, RPL28, TRIM25, NBPF15, JUND, PRF1, STAM, AQP3, TXN, YTHDC2, LEF1, CD247, GIMAP5, IRF4, MAL, STIMATE, CMC1, GZMB, OSBPL8, EFHD2, BASP1, EEF1B2, PIK3IP1, NT5C3A, ABLIM1, CXCR4, AAK1, MT-ND4, ITFG2, TMSB10, RPS26, LDLRAP1, GZMH, MAML2, ODC1, AOAH, RPL19, RPL13, TNFRSF25, FOXN2, CD8A, AKNA, ATF5, FGFBP2, VEGFA, SLC16A7, FTH1, TRIM73, CD3D, CXCL8, PDE4B, CD3E, SERPINB2, RCAN3, RPS27A, TRABD2A, HSP90AB1, RPS18, MET, CCL5, RPLP1, KIF2A, TUBA4A, RETREG1, RPL27, CIITA, KLHL6, MGAT5, RPL37, SATB1, RPL41, DPP4, RPS28, SESN3, SORL1, SPI1, HLA-DQA1, MT-ND2, GBP5, PLAAT4, RUNX2, IL7R, DOCK9, JAML, TACC3, MDM4, DUSP5, RPL8, TCF7, RPL32, LGALS3, INPP4B, PPP1R16B, TXNIP, RPL22, IFITM1, ARMC9, TIGIT, RACK1, HOPX, REL, CD63, RPAP2, HNRNPLL, PLCL1, TLE3, ITGA4, GK5, SAMD3, CLEC2D, RPL18A, IFI30, LTB, CD28, CHMP7, SYNE2, VPS13A, IGF1R, PRKCA, SNED1, CLDND1, TC2N, FABP5, SERF2, RASA3, FCMR, ZYX, ATP8B2, YBX1, GPR171, WARS1, RPLP2, TCP11L2, IL32, PTGER4, CLEC2B, IRF1, SYTL2, HELB, UBE2S, TNFAIP3, MAP3K1, NELL2, RIPOR2, OAZ1, RPL14, WDR54, CAMK4, LRRN3, PPDPF, NACA, EOMES, TECPR1, TXK, TYROBP, ZC3HAV1, RPS9, RPL35A, PHACTR1, RBM47, RPL18, HDAC4, GPR155, RPL7, RPS14

Column: Table_3.xlsx-COVID_stim_B_Naive_-_HCC-Unnamed_0
Caption: Click here for additional data file
Genes (307): MAP3K8, H4C3, WDFY4, RPL8, CD74, GRAMD1C, KLRD1, DENND5B, SLA2, NKG7, ATXN1, RPL18, IRF4, SERINC5, TIGIT, ERN1, DGKA, MEF2C, CCL5, CD4, AFF3, ECE1, ARID5B, LEF1, BIRC3, S100A10, NR4A2, ANK3, CEBPD, DCTPP1, SAMD3, RPS11, EFHD2, PPFIBP2, DMD, LDHB, PCK2, TIAM1, RGS10, ADAM28, SNX9, DUSP2, CLIC4, DAPP1, LRRN3, ELL2, FGFBP2, RPL18A, RPS8, NR4A1, MACF1, COBLL1, NFKBID, PLCL1, TC2N, AOAH, PLEK, SLC9A7, ITGB1, NELL2, HHEX, RORA, NT5E, HSPA8, TYROBP, FADS3, ADAM19, AQP3, CD8A, HLA-DRA, FCRL1, JUND, DOCK9, ACSM3, CFLAR, EVI5, FLNA, FYN, TSPAN3, RPS9, TCF7, MGAT4A, ANXA1, CXXC5, FTH1, CTSH, JAML, BCL2L11, FCRL3, FAM43A, CD8B, AAK1, ZNF107, HVCN1, CSGALNACT1, GRAP2, RUBCNL, H3-3A, SNX29, CD83, NR4A3, GNAQ, GNLY, CLEC17A, GPR171, ZBTB10, LDLRAP1, ABCA1, TCEA1, SAMHD1, CCL4, LYL1, INPP4B, BCL11A, CD226, PHACTR1, CHPT1, EVL, CEP170, GALNT2, BACH1, RACK1, NIBAN1, PALM2AKAP2, JDP2, KLRK1, GZMH, GIMAP5, PIK3AP1, CAMK1D, PRKCA, PASK, BCL11B, SPON1, ID3, FAU, CLIC1, VIM, FCMR, TXK, HLA-DMA, EFCAB13, UPP1, CDC42BPB, KDM4B, TAGLN2, RPS23, CAMK4, ICOSLG, C1orf21, RNF144B, DENND3, MYO1E, CREM, KLRB1, ORAI2, CTSW, SLC4A7, FYB1, PRF1, ID2, S100A4, CLMB, REL, CTSZ, RAB30, NR3C1, RPLP1, HSPA5, TRIO, RPL19, ZFP36L1, STRBP, PLCG2, HLA-DPB1, WARS1, DDIT4, CD28, PLAAT4, IL32, ACTG1, RGCC, IPCEF1, TRAF1, CD24, PDE4B, RPS5, RASA3, CIITA, RPL28, ALOX5, RIPOR2, SYNE2, SLFN5, RPL13, JUN, CD3E, KLRG1, BCL7A, MS4A1, CRIM1, CD37, OASL, CCSER1, FBLN7, LY9, GNB5, GAPDH, CLDND1, RUNX2, COX4I1, BCL2, PDE4D, DUSP1, TCP11L2, TCF4, PDLIM1, HLA-DPA1, SWAP70, IL7R, LY75, RPL39, PLEKHG1, PGAP1, TMSB4X, P4HB, DUSP16, RPS19, BANK1, CD247, IRF1, RNF213, LYN, TP53I11, FXYD5, BTG2, CD7, SPOCK2, HLA-DQA1, TNFAIP3, FABP5, ATP2B4, GNG7, SYNE1, RPL37, MGAT5, APBA2, NIBAN3, NFKB1, TNFRSF13C, SLC5A3, ACTB, AHNAK, MARCKSL1, PHACTR2, IKZF2, ABLIM2, IRF8, TNFRSF25, GPR155, YBX3, SYNGR2, ATP8B2, NCF1, HIPK2, HIVEP1, ZDBF2, OAZ1, RGS2, ITPR1, SLCO4A1, CXCR4, TGFBR3, CD79A, EZR, PDE4DIP, ICOS, EOMES, PTPRJ, TESPA1, IFITM1, TSPAN13, HLA-DRB1, S100A6, H2AZ1, PYHIN1, PITPNC1, RPL29, POU2AF1, BTLA, SYTL2, BIN2, LAPTM5, SEMA4B, ACTN1, CD3D, GIMAP7, TCL1A, FOXP1, CD79B, EBF1, PAX5, RASGRP2, HLA-DRB5, CST7, CDC42EP3, TSHZ2

Column: Table_3.xlsx-COVID_stim_B_intermediate_-_HCC-Unnamed_0
Caption: Click here for additional data file
Genes (696): CALU, ECE1, ATM, LCORL, RNF144B, ANKRD37, CHMP7, RIOK3, RPS27A, SAMD3, SEC24B, EVI5, IER5, RPS7, H1-10, TIGIT, CD4, ACTB, ACP5, TRIO, ATOX1, THBS1, CLMB, TCEA1, ARAP2, DDIT4, CEMIP2, IL32, DENND3, ZNF831, KMT2D, MT-ND5, CD69, SLC9A7, PPP1R15A, CLEC2B, CTSZ, CHAC1, TRIM73, RPS20, SELENOW, TYROBP, H3-3A, LYST, SPOCK2, ITGB1, PLIN2, RPS23, CDC42BPB, HELB, HHEX, ITGA4, MT-CO2, MT-ND2, CAMK4, GALNT2, IGF1R, TECPR1, ERAL1, ERCC6L2, RPS19, BANK1, PTPRJ, PTPRCAP, USP42, SLC16A3, PALM2AKAP2, DENND1B, MYO1G, H1-4, ARL10, ACTR3C, ZMIZ2, SLAMF1, UTRN, GIGYF1, TIAM1, IPCEF1, RPL28, CDKN1A, ACSF2, TXK, SNX9, RPS15, AOAH, NFKBIA, DTD2, PLEKHG1, SACS, SLFN11, QTMAN, SLC4A7, WDR54, RPS18, NBPF19, BCL2A1, LYL1, CD83, IFI30, CAMK1D, RPL23A, TUBA1A, HOPX, BCL2, NDRG1, RGPD2, ANK3, BBC3, ODF2L, RRBP1, ITFG2, MARCKSL1, RASA3, SERINC5, LGALS1, RPS29, RPL39, NFXL1, HDAC4, EFHD2, EEF1A1, HLA-DPB1, MT-ND4, SNED1, SLC5A3, ARID5B, MT-ND1, PTPN12, CLN5, RGS2, CFLAR, YWHAE, RPL11, DGKA, SLC25A29, ACSL1, EVL, PRDX1, DUSP2, CLDND1, RDX, DERL3, INTS6, RPL35, ZNF738, NIBAN1, AAK1, ACTN1, CTSB, PLCG2, GIMAP7, HIPK2, NFKBID, SMAD7, RHOBTB3, TNFRSF25, LAPTM5, RESF1, IFITM1, AKNA, WHRN, SPON1, GNLY, CD74, ABLIM1, SLC12A2, RORA, HSPA1A, YWHAH, TGFBR3, MDM4, GAPDH, CITED2, NAMPT, ATP6V0B, PMAIP1, HLA-DRB5, VIM, CYSLTR1, OTULINL, ATF5, ACTG1, SPATS2, PHACTR1, RPL10, SLC4A2, FTL, TBC1D9B, COX4I1, MRPL54, FAAH2, SLC3A2, ATP13A3, RASSF6, ZC3HAV1, ZYX, PSAP, RPL7, SEMA7A, CD3E, LMNA, ATN1, DENND5A, SLC16A7, HDAC5, KLRB1, ACSM3, MT-ATP6, CEP170, STAM2, DUSP16, JUND, PAX5, CHPT1, NT5E, RPL8, SOD2, MAST4, NME2, PHACTR2, PLK3, SQSTM1, KYNU, NBPF15, CNR1, CD70, SUMF1, SLC35E1, NR4A3, JAML, IL2RA, ORAI2, MRPL19, TP53I11, PLCL1, HVCN1, ATL2, SNX29, SACK1G, ATP6V0C, DGAT1, HSPB1, SWAP70, AUTS2, ZFP36L1, ABLIM2, AHNAK, NCOA4, TTC39B, DDX60L, MBTPS1, NT5C3A, MS4A1, CLIC4, H2AC11, CD63, HSP90AB1, CREM, AHR, S100A11, PDE4DIP, CTSA, TXNRD1, HAGHL, ZC3H12D, HLA-DQB1, NBPF26, LEF1, ATF3, CXXC5, SYTL2, SMAD3, MAP3K8, CD79A, PLD3, ZBTB37, DUSP1, RBM47, MYBBP1A, P4HB, EBF1, H2AZ1, FYN, SLC1A5, SRGN, ATP2B4, ANXA2, KDM5C, PHLDA1, FGFBP2, ID3, TCP11L2, SLFN5, SLC2A3, EIF4A3, BIN2, HIVEP1, PAG1, EZR, BCL7B, KCTD5, SSBP2, YBX1, RPLP1, GNG7, TSPAN3, PIK3AP1, MTURN, RUNX1, UBA52, CD24, CERS6, RPL22L1, MT-ND3, CTSS, RPL36AL, MARCKS, ZBTB10, NIN, ID2, LY75, CCR6, RPS16, RPL19, FAM43A, NCF1, C11orf68, AIM2, PDLIM1, GIMAP5, EIF4A1, STRBP, C1orf21, PRF1, USP12, SORL1, POLD2, SCYL3, ARF4, GNB5, KDM4B, GABARAP, HLA-DMA, RPL10A, SOX12, MRPL4, ARHGAP26, JDP2, SATB1, CRIP1, CCL4, SEC61B, MT-CYB, DOCK9, CALR, PRKCA, DCTPP1, AFF3, ELL3, SLA2, BASP1, PDE4B, PPP1R16B, CSTB, TNFRSF18, SYNE1, RPL18, SYNE3, SYNJ2, JUNB, PEX13, SLC7A6, RPL9, POU2AF1, FERMT3, NXPE3, SPAG9, STIMATE, DAPP1, RGS10, ANXA5, TNFRSF13B, APOBEC3C, N4BP2, GK5, GRAP2, RFX5, LPP, ZNF891, BACH1, TUBA4A, GPR155, NKG7, SYNGR2, TC2N, GSTO1, CLIC1, DDX23, SLAMF7, ADAM19, CDK2AP2, ALOX5, H2AC6, DNAJB1, GZMH, CD37, FYB1, IL6ST, INF2, CD247, CEBPB, MIGA1, MAML2, TBPL1, PITPNC1, TRIM25, FGR, CXCR4, HLA-DPA1, ATP6V1F, ANXA1, CTSH, RPS28, HNRNPLL, WARS1, UPP1, GRAMD1C, RPL27, BRI3, BEST1, CRIM1, LRRN3, LRIG1, TSHZ2, PGD, GPT2, TAGLN2, HLA-DRA, HSPA8, HLA-DRB1, GM2A, PLEK, HLA-DQA1, RNF213, PEAK1, MT-ND4L, NIBAN3, IKZF2, RNF130, NINJ1, DPP4, WDFY4, FCRL1, HSPA5, TCF4, SETD1B, GNAQ, CDC42EP3, H2AX, DMD, RASGRP2, ARMCX6, NCBP3, RPS5, GPR171, IRF4, EEF1B2, FABP5, CYCS, RPS27, CASK, FCRL3, CKS2, S100A4, ATP8B2, TAMALIN, PDE3B, ZEB1, RPL37A, CD226, RPS14, KLRK1, RPL29, CBLB, CIITA, ZBTB25, CMC1, TNFRSF13C, CALM3, CST7, ABI2, ZNF101, S100A10, PFKFB3, MAP3K1, CPD, CD3D, RETREG1, H1-3, INSIG1, RACK1, LGALS3, IRF8, MT2A, MT-ATP8, APBA2, OAZ1, C2CD3, CTSW, CD28, KLHL6, ATP2B1, KIAA1586, RAB11A, LIMS1, NR4A2, DUS1L, GSR, INPP4B, SAMHD1, RPL5, SERPINB9, RPL36, SLC35B2, RPL36A, FBLN7, RIPOR2, TXNIP, VMA12, SDCBP, DYNLL1, MEF2C, ITPR1, PIK3IP1, TUBA1B, MGAT4A, SGK1, SELL, CD7, PDK1, ADAM28, EMB, CCL5, CTSD, SH3BGRL3, MPZL3, OASL, RAP1B, COBLL1, CSGALNACT1, HMG20A, NELL2, MACF1, GCLC, P4HA1, NFE2L1, TAF4B, EOMES, PIEZO1, ANKRD36B, IFRD1, PI4K2A, TESPA1, TUBB4B, SMC4, VCL, KLRG1, SYNE2, SAT1, GZMB, RPL35A, DENND5B, NFIC, DPEP2, RPL32, PYHIN1, RPL31, BTLA, RCAN3, RPL27A, LY9, FADS3, PIK3C2B, OST4, BCL2L11, CD79B, STAM, PARVB, RPS9, RGCC, PLAAT4, UBE2S, CD8A, ODC1, GBP5, POLR2A, PASK, RPL37, MFSD1, RPL30, ATXN7L1, RPL26, IFIT2, RPLP2, BCL11A, REL, CYB5R3, AQP3, SMPD4, PGAP1, RUBCNL, AHCY, PTPN23, ZNF107, SMARCD2, PHPT1, IL17RA, C12orf57, IL7R, CCR7, PPP1R12B, RPL34, ICOS, ATR, PTGER4, PANK3, BIRC2, ST3GAL1, CLEC17A, CCDC50, PCMTD2, NR3C1, KIF2A, GADD45B, GRN, APOBEC3G, TMSB10, RRP15, FOXRED1, BCL11B, RPS8, PCNT, TRAF1, KLRD1, TCF7, RPL38, LDHB, TXN, MYC, PCK2, LYN, KLF2, SCAMP4, RPAP2, ILK, ANKRD36, SESN3, RPL13, RAB30, LDLRAP1, PPFIBP2, ITGAX, RPL18A, ERN1, PPIF, H1-2, MACROH2A1, NISCH, HEXIM1, RPS11, CD8B, RPL12, RUNX2, DPM2, TNFAIP3, MT-CO3, SEMA4B, SLC39A10, RPL22, DDX21, EP300, CEBPD, PTPRE, TRABD2A, BTG2, TOB1, TMSB4X, RAB31, VPS13A, IL6R, EFCAB13, JUN, ENTPD1, ATP6V1B2, METTL23, CCSER1
